Paper: PMC5075254
Gene lists read by software from the paper's tables and supplementary files (Rummagene). Names were converted to human gene symbols, whatever the organism studied; row order is not kept.

Column: v1.xml-Table_1-Cytokine
Genes (7): IL5, IL4, IL6, IL7, IL10, IL2, IL13
